Paper: PMC13348359
Gene lists read by software from the paper's tables and supplementary files (Rummagene). Names were converted to human gene symbols, whatever the organism studied; row order is not kept.

Column: NIHMS2184982-supplement-1.xlsx-Table_S1-Unnamed_1
Genes (1713): CKB, CHRDL1, APOBEC3B, NRGN, PDGFD, NALF1, OIP5, ASPA, DBF4, CXCL8, NXPH3, AMOTL2, SLC7A4, CENPH, PDE3A, CCL7, IL36R, HROB, FHOD1, PREX1, LMOD1, SGO1, ABCC6, CXCL10, PAFAH1B3, PLCXD3, CMKLR2, GPSM3, KCNH5, INSC, CBLN2, FHL1, GALNT6, LDHA, TCF21, MLXIPL, FAM124A, C11orf87, ITPRIP, CASS4, CDH11, CORO2B, CCDC102B, RFC2, BRIP1, RIN2, SLC48A1, KCND3, TM4SF20, ANGPTL4, RUMY4, RAC3, PAPPA2, DAAM1, DPF1, CNN1, SMIM29, AJUBA, PRICKLE1, PSD4, CILP, LIG1, BIRC3, LFNG, TROAP, STEAP1, DDAH2, CCPG1, TOP2A, TOX2, GPM6B, NRXN3, WDR62, SNAI3, ANPEP, CACNA2D4, ST3GAL6, WARS1, ADAM8, ACP3, IRX6, IL34, CCN5, FMN1, MITF, BMAL2, BMF, ARHGEF39, ZNF367, MCHR1, CPA3, GCNT4, PCSK6, FEN1, LTK, POLA1, ACAN, TAFA5, TUFT1, GUCA1A, MYO5B, CACHD1, HSPG2, CDC7, INMT, BCAT1, SLC7A5, CHRNA7, EPHB1, PGM5, LRRC25, TACC3, SLC4A4, TFR2, CD200, SLC2A12, NR4A1, SLC1A4, MAPT, FANCI, ASPHD2, MKNK2, CLCNKA, PPP1R14A, BST1, IFIT1, SCN9A, KCNN4, DTL, GPD2, CADM1, DHRS13, RIMS3, SLC5A3, PHC2, LMO7, NLRP10, SLC25A4, PTGS1, SHROOM2, COL9A2, TPM1, SPRY4, SLC4A8, PSRC1, NANOS1, DMKN, ALDH1L2, NTN4, MLPH, SEC14L5, CES1, MFAP5, DACT1, AK9, ADORA1, IQCN, LMCD1, SYTL5, PKD1L2, TSPAN14, AREG, JDP2, CHAC2, MYO1F, GRAMD1B, CHDH, SRCIN1, DGAT2, MT2A, MLKL, HGF, CYP39A1, STX1A, PSG7, TEDC2, TSPAN18, CENPM, GGTA1, PENK, PALLD, DMGDH, GLDC, FIBCD1, RGL3, C1S, IL4R, SLC41A2, ASIC3, RNF24, ZNF525, CFAP107, SAMD3, QSOX1, PEAK1, FBXO32, FANCD2, RAPGEF5, RNF150, RARRES1, RUBCNL, HSPB3, DRC11, KDM4D, FAM181B, MAF, MANSC1, ULBP2, SCIN, TK1, SCARA3, PGR, GPR176, MTCL3, NEK2, SYT17, KREMEN1, GAL, TMEM17, PTPRN, WNT2B, ANKH, LMNTD1, ZIC2, ASF1B, PKD1L1, NUAK2, REEP6, RUMY1, RTN4R, GLDN, S100A16, ASPM, ATP2B2, ITGAV, SLC35F2, CAPN9, CCNA2, MARCKSL1, TAGLN, PRDM6, MEGF6, NBEA, NOX5, MID1, NCAPD2, TRAM1, STAC, TPD52L1, GLYATL2, ADAMTS5, ACTG2, FTH1, PTPRQ, AKAP19, IGSF3, SLC46A3, LOX, CDCA5, WWTR1, MYOM1, NAGS, TMEM200A, PLPP1, CHRNA5, RASGRP3, HTR7, TMEM71, MCM7, SYDE2, METTL24, IL17RB, FAM20A, ECM2, BRINP2, TPCN1, GCNT1, PER3, AURKB, CCDC68, MYEOV, CCDC170, GSG1, NOXA1, MMP10, TRMT9B, PHOSPHO2, SELPLG, PRELP, PTGS2, ALDH1A1, IL33, SUV39H1, LRRN3, SWAP70, GPRC5B, PPP1R14C, FOS, TSC22D3, KCNA4, EXO1, GRIP2, ATAD2, PARM1, GPRIN3, AKR1C2, ENC1, EPHB2, RBM24, AGTR1, SPDL1, SLC22A4, SYCE1L, PARP15, TMEM176A, STC1, VAV3, TMEM170B, COLEC10, P2RX7, DDIT4, MEGF9, EXPH5, TSPAN15, AJAP1, HAPLN3, GPR85, C3orf80, EREG, FKBP5, FNDC1, RASGEF1A, HNMT, EDNRA, PCSK1, RGCC, ID1, ATP8B1, RCAN2, STAR, CPAP, BATF3, BDH1, MMP16, SYPL2, SH2D4A, COL15A1, ISM1, INSYN2B, ASNS, RIBC2, PRR11, NIBAN3, TCAF2, SLC37A1, FILIP1, DCSTAMP, NEGR1, RSPO2, IL20RB, C4B, CADM2, ST6GALNAC2, PCLO, TMTC1, PRKG2, RASSF2, NASP, ADM, KSR2, HPGD, PLEKHO2, FRAS1, PCDH10, MOCOS, PAWR, NDP, FHIT, LRRC2, BANF1, PAQR4, ANKRD24, KIF2C, TFPI2, WIF1, NTNG1, LOXL4, GLUL, JPH2, CD24, INCENP, FERMT2, F2R, KLHL38, F7, GALNT16, EFCC1, PLPP2, EDN1, TMEM107, THRB, AIM2, LCNL1, ENPP2, MEX3B, GDPD5, FLRT1, SPARC, TCF19, MPPED2, CCDC80, C11orf96, SLC6A9, TRAIP, CEP152, PLEKHB1, EBI3, POLE2, SPRED3, MYADML2, MAMLD1, HS3ST3A1, CXCL6, PDGFB, CCDC15, ITGB3, PTX3, FMNL3, SPHKAP, CFD, CNTF, NETO2, RXFP1, CTAGE8, TUBE1, CPM, DNAH7, IQGAP3, FAM124B, CRYBG1, APBA2, SERAC1, PFKFB3, DNAAF8, OGN, DIRAS2, ARHGEF37, PLEK2, PDE1C, CD7, POPDC3, MN1, FRMD4B, ADH1A, CLSTN2, CA12, SLC38A5, MMP8, SEMA6A, C1orf198, GRAMD1C, ACVRL1, HMGB3, CACNA1D, NYAP1, PPARGC1B, TACR1, PSMC3IP, RAC2, NEK7, VMO1, LRATD1, TSLP, ANGPT1, WNT11, RDH10, ZNF704, AMZ1, PRKAR2B, AGMAT, PTGDR, NDRG4, TMEM158, CITED2, DLGAP5, PLAC8, DMC1, SMOC2, TRPV6, SULT2B1, ITGB8, ADH6, PLK1, CERS1, SLC7A11, RHOBTB3, CASP12, PLAAT4, ACVR2A, LRP4, SMC2, MTHFD2, APCDD1L, WNT2, BMP6, DKK1, IL18R1, UBE2C, TTK, ABCA6, CDCP1, MATN3, KCNH1, UBALD2, NET1, EPOP, DDIAS, ABCA8, IL1RAP, C6orf132, ANKRD1, TRIM63, INSYN1, AXIN2, ZBED3, C8orf34, AQP11, ICAM5, KRT18, PTHLH, RDH8, LAMC2, OLFM2, FGD4, PRG4, CDC6, EVI2A, FMO3, CLEC2B, CDH6, RAPGEF6, ELFN2, MT1M, ITGA7, LRRN4CL, PRSS3, FGF7, PLK4, IGSF9B, NRIP3, ESYT3, CDK18, ADAMTS1, SPHK1, VGLL3, RASEF, CENPK, ITPRIPL1, STEAP1B, KCNK15, PPL, SLC4A11, ARHGAP11A, OXTR, NPAS4, HMMR, SYT12, ERRFI1, GARRE1, SKA3, BEND7, TNFSF13B, SPOCD1, FGF1, ITGA2, TRIM29, EGR2, PLAT, TSPAN19, MTBP, CHAF1A, MYOCD, CCDC69, RRM2, FERMT1, PPFIA4, LRATD2, SLC6A15, LRP8, GDF7, PMAIP1, HTR1B, NTN1, HPRT1, ANKRD33, CLEC14A, CKAP2L, GABARAP, ADGRL4, TLCD2, FZD8, BLK, TCEA1, CKAP2, KIF20A, NUPR1, SFMBT2, E2F1, PODXL, CAPS2, IL17D, GPRIN1, GRIK2, GPX4, SMOX, ACSL6, AGT, SPINT2, TLR3, CEP128, STEAP3, PTGDS, GPER1, RAI2, MAP2K6, NTF3, FAM111B, SNX18, EPHB3, MSX1, MFAP4, CENPA, MMP7, DDX11, PHACTR1, ELANE, PDGFA, CENPX, COL6A6, PPAT, PNMA2, FGF13, KIF21B, NATD1, RNF157, TACSTD2, RELN, ABI3BP, AMD1, LDB2, XKR9, LZTS1, CCDC138, GAS2L3, MYLK, LUM, SAMD12, SEMA6D, FHDC1, PRXL2A, SATB2, EBF2, KLF2, KNL1, NES, OSCAR, NUF2, ECT2, PIR, DKK2, AKAP6, GPR19, TMEM132B, PDK1, TAFA2, DIPK1A, THBS1, EME1, EFR3B, ADRA2A, ACTC1, BAMBI, IL21R, CERKL, BLM, VCAM1, ANKRD33B, ANGPTL1, IGF2BP3, PIM1, B3GALT5, SALL1, MMP27, LGI4, SERPINB4, CCDC88B, CNTNAP3B, STX1B, RAB20, TRIP13, LRRTM1, CREG1, CDKN1C, UBE2T, SEMA3E, MATCAP1, PITPNC1, MMP15, ADRA1B, IL13RA2, AQP3, PHKA1, GPR37, PPFIBP1, CSTA, MFGE8, MND1, GPR3, SLC38A4, FGF10, ASPN, HEY1, JAKMIP3, ANP32E, ZWINT, HTR2B, ADGRE2, OVCH1, COL23A1, XRCC2, AMIGO2, SELENOM, CENPE, APOB, PRR16, ARRDC4, KRTAP1-5, MYBL2, THSD7A, DUSP6, GPNMB, EYA1, SMTN, HELLS, ADAMTS4, KIF18A, CHEK2, GLRB, TRPA1, THEMIS2, KIF26B, PFKL, XPNPEP2, PIMREG, HECW2, MCTP2, CGNL1, ORC6, DNMT3B, SLCO4A1, CDKL1, TAF7L, GINS1, PLEKHN1, FZD7, CABCOCO1, CNKSR2, KRT34, EFHD1, CBFA2T3, MGP, KLHDC7B, PBK, ZNF219, DHRS3, NFASC, APOL1, B4GALNT1, CEP72, IGFBP5, PLSCR4, CEBPA, ITGA11, ASB9, BBC3, PTGFR, LAMB3, ADAMTSL1, PODN, CNGA3, ADH1B, ADM2, DCHS2, SMOC1, SPTLC3, LYNX1, GALNT15, EGR3, EEF1A2, SEMA3C, RUMY2, KIAA1549, MFSD2B, GREM2, ARHGAP26, GABBR2, ENPP5, VRK1, HK2, SLC12A2, KCNJ6, PCDH7, SH3TC2, MEST, RACGAP1, OR1Q1, NTRK2, HES1, PIEZO2, FAM167A, KIF14, NOTCH3, PRRX1, EYA2, KIAA0040, STRIP2, SEMA3D, NOX4, SYNPO2, STS, PLB1, RGS7, GPR132, TDRD6, UBE2S, TENM2, MYH15, KCNJ2, LTBP4, SLC37A2, MCM4, CDCA2, KIF20B, SPTBN5, P2RY1, NRROS, RHOBTB1, ADAMTS8, FANCA, RAP1GAP, GINS3, KLF14, RNF144A, TRIM7, PXDC1, C11orf91, SPC25, MOSMO, FBXW10B, MMP12, SLC1A7, RASGRP2, PLAUR, FMO2, SLCO2A1, DCLK1, HAS3, CHEK1, KCNC1, CDKN3, NEURL1B, ORC1, KRT7, KCTD11, SPAG5, CENPU, LONRF2, SLC25A15, KLHL33, LTBP1, HMGA1, FST, ABHD4, ABHD17C, HAND2, SLC14A1, FBN2, CNIH2, NMNAT2, ID3, FBXW10, ITGA3, POLQ, LRRTM2, PIK3R6, KIFC1, GRB7, NT5E, CLIC3, PDE4B, DRAM1, CLEC3B, NUDT1, CEACAM1, KCTD16, ELK3, IGFN1, MXD3, CDC25C, B4GALNT4, FAM216B, ODAD2, GSTT2, TSPAN11, EZH2, CENPO, MMP3, TSPAN2, NEDD9, IGSF10, SLC24A3, MAP3K5, PSG5, TNFSF18, SHCBP1, KCNJ15, TPX2, PLEKHA6, KIF6, CLEC1A, HSD17B2, CXCL1, HPCAL1, ID4, SH2D2A, PDE4DIP, TXNIP, ABTB3, C12orf56, ERO1A, PROX2, F2RL1, CLUL1, MALL, ENPP4, MGAT5, COL4A4, KCP, PKMYT1, KIF22, MCM5, RGPD6, AGPAT5, DEPDC1, MXRA5, XKR5, MACROD2, COL13A1, ARFGEF3, BUB1B, PCDH12, TSPAN33, WDHD1, GRIA4, ACTA2, SMPDL3A, CHI3L1, ZHX2, RNF152, CCNB2, EPHB6, PDE1A, TNFRSF21, GPX3, GLYATL1, RAB23, GASK1B, STC2, MEOX1, SNTG1, NAMPT, PMP22, EFHC2, DEPP1, PTGIS, TM4SF1, CKS2, HTR2A, PEAR1, ESCO2, ADCY9, WFDC1, LRRC66, HSD11B1, RAB33A, KIF24, STOX2, EFNB2, PCLAF, OSR2, PPFIA3, LBH, EMX2, MELK, ANGPT2, HS3ST6, ADCY1, LRRC32, SLC16A6, RFC3, ST8SIA1, C21orf58, SCN7A, ITGA10, MAD2L1, POC1A, KBTBD11, ETV4, HSPB7, MUC20, SCN1A, PLK2, PRSS12, DUSP4, SEMA5A, ROR1, SMPD3, RASGRP1, FSTL1, SHMT1, SGCG, KLF4, SLC40A1, HAS2, THBD, MSI2, PMFBP1, AUNIP, MCM2, XDH, BRCA2, CDC20, MT1X, RIN1, PGF, VASN, A2M, KCNT2, EPHX4, C13orf46, BRCA1, C6orf141, XPOT, KYNU, MT1E, SULF2, WDR76, SP6, SORT1, CDC25A, AK5, MATN2, HASPIN, RASSF5, CCN1, SLC20A1, PTPN22, CCDC18, BCL2, ACSL5, SPC24, KCNJ3, IL13RA1, PRDM1, PHLDA1, GMNN, GGH, RHOB, PSAT1, COMP, PTTG1, TNFSF4, HIF3A, SUSD2, C1R, F3, IL1B, MAP3K8, NRCAM, PERM1, SPRY2, BCL7A, SSTR1, C2CD4C, PDK3, NEFH, COL4A6, GCKR, CPA4, ZSCAN31, AKNA, FBXL22, CDCA8, MYH13, TCIM, TRIB2, TGFB2, SLC35F3, NXNL2, ACYP1, CENPW, SH3TC1, GFRA1, RGS11, SGMS1, LY6K, CNIH3, LPAR6, KCNH2, ETV1, PSG2, TBX3, MKX, MCM10, E2F2, CEBPG, NUSAP1, DAPK2, IL24, INHBE, ULBP1, MYB, DTX4, NHSL2, SH3BGRL2, CEACAM19, PRCD, SLC3A2, NLGN1, TMEM47, GTSE1, WNT5A, HJURP, COL5A3, DIAPH3, TENM4, DDIT3, NEBL, FOSL1, LRRC8C, SORL1, NBL1, SMAGP, ADAMTS7, NCALD, CAP2, USP44, RALGPS1, GPR63, ZFPM2, FAM20C, RUNX2, GNA15, TINAGL1, JCHAIN, VSNL1, IGFBP3, NAALAD2, SGO2, MTFR2, CD59, PLCE1, ADAM28, FCRLB, AMBP, OLR1, TREM1, PASK, ENTREP1, SLC27A6, GRIA1, CRACD, STMN1, CYP7B1, ZFHX2, SLC8B1, NPTX1, NBPF20, PCSK9, COXFA4L3, ENO1, ANOS1, MTHFD2L, CRYAB, GNA14, FAM131C, PIK3R3, PTGER4, AKR1B10, IL1R1, CDON, NRG2, IL1R2, UBL4B, ALDH3A1, OTULINL, PLXNC1, PLAAT3, NHSL1, DAB1, RECQL4, FAM171B, DNA2, RPS6KA1, PRIMA1, RECK, TPI1, NCAPD3, COL10A1, PRIM1, EFEMP1, TMEM154, NFIB, NR1D2, TAS1R3, CHRM2, GK, SORD, SLIT3, CHADL, GINS2, C2, CITED4, SLC18B1, RAB11FIP2, GNG2, TRPC6, MASP1, MAP7, TNNT1, OR1J4, PHGDH, FSD1, SLC7A2, OLFML2B, TAGLN3, PPP1R3C, CENPI, EVI2B, UHRF1, BCL2L11, CENPF, ALPL, TSPAN8, SYT14, HAPLN1, TMEM229B, ARG2, SNAP25, FGF9, ERCC6L, SAPCD2, AFF2, SEMA3B, ADORA2A, ELN, AIRE, CYP2W1, CSGALNACT1, LNX1, CEP55, NEXN, TSPAN13, SRGN, KIF23, H2AC6, CD14, CAMK1G, TRPV2, FAT4, PNP, ARHGAP42, CEP170, ZMYND8, KLF15, GLIS2, FMO4, NTM, WSCD1, VIT, FOXM1, DUSP8, ANO1, TMEM37, ALDH1A2, UNC13A, CDK1, MCM8, FAM107A, SERPINH1, CXCL3, PTCH1, PDE3B, CABP1, CIP2A, TESMIN, NPTX2, FANCB, TMEM176B, CRABP1, PTPRB, CXCL2, ADGRD1, DAPK1, PTK7, LIPG, KNSTRN, AURKA, UPB1, SHC4, PLBD1, BAG2, KCNK6, TYMS, B3GNT5, MILR1, SH3KBP1, SULT1B1, HSD17B6, BMPR1B, ITIH3, PKIA, RARRES2, ICOSLG, DOK6, SFTPD, C17orf107, HPDL, ZFP36, FTL, TRIB3, OMD, RAD54L, WEE1, CDT1, RHOJ, SNCG, PTPRH, ZBTB16, MAB21L3, CHTF18, PREX2, XYLT1, TLE1, IFIT2, DMD, ARHGAP44, CAMK4, KRT86, FOXC1, CTSH, KIAA1217, C10orf105, LRIG3, RFX8, GDF5, IQCJ, PCDH1, VEPH1, CSF3, ENPEP, ADTRP, KIAA0513, ATP8B4, RAB27B, SACK1D, BEX1, EEPD1, PCK2, ITGA6, SLC9A9, RTL3, DHFR, MKI67, SOCS2, ATP1A2, ST8SIA5, EGFL6, IRAG1, SMC4, SLC25A10, DLL4, ABCA5, CKS1B, FBXO5, NCAPG, GSTO1, GINS4, COL11A1, H4C8, E2F7, STX11, OLFML2A, TMSB15A, GRB14, TLE3, CREB5, KNTC1, SKA1, BMP2, MMP1, SELENOP, CCDC184, AARD, GABARAPL1, FER1L6, B3GALT2, SBSPON, FBLL1, PARPBP, PPP1R9A, CYYR1, DOCK8, MYL3, BHMT2, ITGA4, RASIP1, GPR78, GRP, MEDAG, CHAF1B, IL16, GFAP, DGKG, ISL2, GBP1, LPXN, MYPN, WNT4, TMEM204, C3, MEX3A, FAM24B, KIF11, EXOC6, ANO4, ATP1B1, MYL9, CARNMT1, SLC8A1, CFAP70, KLHL30, STARD8, PALM3, DACH1, PPP4R4, CACNG7, MIS18A, BIRC5, GRAMD2B, PROCR, CDCA3, CDCA7, TBC1D8, RASGRF2, EPHA3, MCTP1, EMCN, CLCA2, CDC45, PIERCE2, DLL1, RMDN2, AKR7A2, NAALADL2, LAMB2, DNER, NDC80, SCUBE3, INHBB, DOCK4, NCAPH, STIL, MT1F, ABLIM3, EPHA7, PPP2R2C, KCTD14, NOG, PDE5A, FMOD, DIRAS3, AMPD3, CORIN, SYT7, PIK3C2B, PSG1, PLA1A, ITIH5, ESPL1, FN1, ANXA3, EDNRB, PALM, CSRNP3, PSD, MFSD6, CCN2, RAP1GAP2, SGCD, POLD1, MMD, TMCC3, NEIL3, TICRR, RNF41, RPS6KA2, FBXO43, CIT, RAD51AP1, EPOR, P4HA3, CLCNKB, ATXN7L2, RASL11A, KIAA1549L, FMNL2, TJP2, ARHGAP20, TMEM100, DEPDC1B, ITGA8, ADAMTSL5, PHKG1, BRINP1, LGR5, TSPAN1, SVEP1, FRY, MTCL1, COL14A1, HHEX, RAMP1, GPC3, C1QTNF7, COL1A1, PTGER2, ART5, C9orf72, GGT5, NPC1, RMI2, SLC39A8, H2AX, IL1RN, SIX2, STN1, HMGB2, FJX1, SYBU, S1PR3, IL3RA, TFAP2C, NCAPG2, FBLN2, ALPK2, DPT, RIMS1, UGCG, LAMB4, COLGALT2, DUSP15, SOBP, PAICS, ACKR3, CCNB1, STXBP6, PPIC, RRM1, SACK1B, DCBLD2, STMN3, RAPH1, ESM1, SGIP1, MCF2L2, TPPP3, AKAP12, SIPA1L3, C10orf90, JAG2, PRUNE2, G0S2, BUB1, STAC3, KIF15, NR4A2, DAAM2, RIPK4, IL11, ARHGAP22, CBS, NFAM1, CYP26B1, TIPE1, ABCA3, LSP1, SGCZ, GREB1L, TBC1D10C, CXCL5, ZNF385D, DOK5, FABP3, KIF18B, SPTBN4, SFRP4, PARD6A, GUCY1A2, RGS17, GCH1, SOD3, PSORS1C1, CHST1, TIMP3, COBLL1, KCNK1, CREB3L1, E2F8, CLDN4, SMIM3, MYO16, COLEC12, COL1A2, MAP2, IL6R, CCL11, MYOZ3, ANKFN1, GPR17, CLSPN, SLC10A6, NLGN4X, VSIR, GDA, PARD3B, KCNQ5, PECAM1, IL32, TBXAS1, SLC43A2, ABCB4, CLDN6, POU2F2, LMNB2, CTSL, AKR1C3, LMNB1, FAT1, SLC38A1, TNXB, PLPPR4, GNG11, GDF6, KCNB1, CDH2, LIMS2, MPZ, NGF, TIPE3, LRRC15, GJC2, CCNF, HMCN2, DCN, MYC, RAB27A, SSX2IP, CPZ, VWA5A, ATAD5, MCM3, HMGA2, GATA6, CDH18, IFNE, DISP2, SNED1, C18orf54, SINHCAF, CXCL14, TIMELESS, NIPAL4, TMEM130, TOX, AFF3, HEYL, JAZF1, KIF4A, SEMA3G, TP53I11, ANLN, WDR54, OSBPL6, NTSR1, CCDC85A, PLAU, LPAR3, SLC45A3, GAP43, ZBTB47, PTPRE, TMEM52B
